Paper: PMC9795631
Gene lists read by software from the paper's tables and supplementary files (Rummagene). Names were converted to human gene symbols, whatever the organism studied; row order is not kept.

Column: 13287_2022_3221_MOESM1_ESM.docx-0-Gene
Caption: were 95 °C for 3 min, followed by 39 cycles at 95 °C for **1**  Additional file 1. Fig. S1: The effect of BMP9 on the osteogenic differentiation ability of hDMSCs in vitro. (A) BMP9 stimulated the expression of early responsive target genes in hDMSCs. Human DPSCs, SCAPs and PDLSCs were infected with Ad-GFP and Ad-BMP9 for 24h. The expression levels of ID1, ID2 and CTGF in different groups were evaluated by qPCR. (B) BMP9 stimulated the expression of osteogenic genes in hDMSCs. The expression levels of RUNX2, OPN, ALP and OSX in different groups were evaluated by qPCR on days 3 and 7. The assays were carried out in three independent experiments. All data are the means ± SDs; *P<0.05 and **P<0.01. Fig. S2: Reconstructed 3D micro-CT images showing the heights of new bone formation. Representative images are shown. Fig. S3: The heights of new bone were analyzed using Mimics Research 19.0 software. All values are the means ± SDs; *P < 0.05, **P < 0.01, ***P < 0.001. Fig. S4: Reconstructed 3D micro-CT images of the whole constructs. The yellow regions represent the plain DBM constructs, while the blue regions are indicative of newly formed bony masses. Representative images are shown. Fig. S5: Immunohistochemical staining of osteogenic marker in newly formed tissues. (A) Representative immunohistochemical staining images of osteocalcin (OCN). Scale bar=50 μm. (B) The OCN positive cells were quantified by IOD (Integrated Optical Density) with Image-Pro Plus. All values are the means ± SDs; ***P < 0.001, # no statistical significance. Table S1: Primer sequences
Genes (6): CCN2 GAPDH ID1 ID2 RUNX2 SPP1
